Paper: PMC6306898
Source: Rummagene, which extracts columns of genes from supplementary tables. Genes are given as human symbols even where the study used another organism, and not in the table's order.

Column: foods-07-00194.nxml--Sample_Code
Caption: during the harvesting seasons 2017 and 2018 due to the extent of natural limitations (**Table 1**)  Sample coding, harvesting year and melissopalynological data of Portuguese honey samples analysed in the present studyG1G2G4G5G6G7G8
Genes (5): PRB3 GPANK1 C6orf47 MSH5 CLIC1
